Paper: PMC12839327
Source: Rummagene, which extracts columns of genes from supplementary tables. Genes are given as human symbols even where the study used another organism, and not in the table's order.

Column: cells-15-00131.nxml-Table_2-BMP
Genes (5): BMP2, BMP4, BMP7, BMP8B, GDF2
